Paper: PMC12497819
Source: Rummagene, which extracts columns of genes from supplementary tables. Genes are given as human symbols even where the study used another organism, and not in the table's order.

Column: fcell-13-1657744.nxml-TABLE_2-Mutant_genes
Genes (6): ADCY10, DDX25, DDX4, GTSF1, MAEL, TEX15
